Paper: PMC9891827
Source: Rummagene, which extracts columns of genes from supplementary tables. Genes are given as human symbols even where the study used another organism, and not in the table's order.

Column: ECAM2023-1638966.nxml--Gene
Caption: docking. The greater the affinity, the higher the ligand's binding strength to the protein (**Table 4**)  LibDockScore of kaempferol with the top 10 key genesAKT1RXRAHSP90AA1CREBBPJAK2PIK3CASRCPIK3R1MAPK1STAT3
Genes (6): HSP90AA1, MAPK1, PIK3CA, PIK3R1, RXRA, STAT3

Column: ECAM2023-1638966.nxml--Name; ECAM2023-1638966.nxml--Protein
Genes (10): AKT1, CREBBP, HSP90AA1, JAK2, MAPK1, PIK3CA, PIK3R1, RXRA, SRC, STAT3
